Source: Rummagene, which extracts columns of genes from supplementary tables. Genes are given as human symbols even where the study used another organism, and not in the table's order.

Genes (13): ARG1 CD163 CEBPB CSF1R CXCL8 GAPDH IFNG IL10 IL1B MRC1 PTX3 TNF VEGFA
Column: 12929_2023_991_MOESM1_ESM.docx-0-Gene

Paper: PMC10799366
